Paper: PMC10051540
Source: Rummagene, which extracts columns of genes from supplementary tables. Genes are given as human symbols even where the study used another organism, and not in the table's order.

Column: materials-16-02478.nxml--Sample
Caption: concrete mixtures (numbered from C1 to C4) containing 8 wt% MEA are shown in **Table 2**  Mixture ratio of concrete (kg/m3)OPCC1C2C3C4C5C6C7C8
Genes (6): C3, C2, C5, C4A, C6, C7
